Paper: PMC7376030
Source: Rummagene, which extracts columns of genes from supplementary tables. Genes are given as human symbols even where the study used another organism, and not in the table's order.

Column: 41598_2020_68092_MOESM1_ESM.docx-1-Codon
Caption: based on the variation in regions of alignments to validate these sequences (see Table **S1**)  Supplementary information
Genes (11): GLYAT, ATM, TGM2, GCG, QPCT, GGCT, GLS, GCA, CAT, GUCY2C, GAA
